Paper: PMC8742943
Source: Rummagene, which extracts columns of genes from supplementary tables. Genes are given as human symbols even where the study used another organism, and not in the table's order.

Column: 40478_2021_1285_MOESM9_ESM.xlsx-Glutamatergic_neurons-gene
Caption: obvious differences in size and composition (Fig. 6a, b). Expression of BIN1 protein in 1**9**  Additional file 9. Table S1. Differential gene expression analysis for all different cell types identified in BIN1 WT and KO cerebral organoids
Genes (39): ADGRB3, ADGRV1, ANKRD36C, ASIC2, CARMIL1, CDH12, CUX2, DPP10, DSCAM, EYS, FLRT2, FUT9, GABRB1, GALNT13, GRID2, GRIN2A, GRM7, HDAC9, KCNQ3, KCNQ5, KHDRBS2, LRP1B, LRRC4C, MDGA2, MEIS2, MTUS2, MYRIP, NCAM2, NELL1, NRG1, PCDH11Y, PCDH9, PKIB, PRKG1, PTPRK, PTPRT, SAMD5, ST6GALNAC5, ZNF385B

Column: 40478_2021_1285_MOESM9_ESM.xlsx-Astrocytes-gene
Genes (33): ADGRV1, AUTS2, CEP128, CERS6, CTNNA2, DLGAP1, DMD, DST, FHIT, FUT8, FUT9, GLIS3, GPC5, GRAMD1B, GRIK1, IMMP2L, KAZN, L3MBTL4, LRRC3B, NPAS3, NRG1, PCDH11X, PLEKHA5, PPFIA2, PTPRK, PTPRM, RALGAPA2, ROBO2, RORA, SMYD3, SNTG1, STK39, VEGFA
